Gene lists read by software from the paper's tables and supplementary files (Rummagene). Names were converted to human gene symbols, whatever the organism studied; row order is not kept.

Genes (8): RPS24, RPS23, RPS20, RPS5, RPS25, RPS19, RPS18, RPS21
Column: id3c00710_si_001.pdf-0-Page

Paper: PMC11091888
